Paper: PMC2725326
Source: Rummagene, which extracts columns of genes from supplementary tables. Genes are given as human symbols even where the study used another organism, and not in the table's order.

Column: v1.xml-Table_2-Gene
Genes (7): REV3L, RAD52, TNF, PTGS2, ERCC5, LIG3, RAD51
